Paper: PMC9306586
Source: Rummagene, which extracts columns of genes from supplementary tables. Genes are given as human symbols even where the study used another organism, and not in the table's order.

Column: GLIA-70-650-s002.xlsx-1-DEGs_All_ST_vs_Ctrl; GLIA-70-650-s002.xlsx-1-Unnamed_1
Caption: **Supplementary Data**  Appendix S2: Supporting information  Click here for additional data file
Genes (7): DDX3Y TLR4 SHISA6 GALNT3 MITF TMC5 PCDHGA10

Column: GLIA-70-650-s002.xlsx-2-DEGs_Female_ST_vs_Ctrl; GLIA-70-650-s002.xlsx-2-Unnamed_1
Caption: **Supplementary Data**  Appendix S2: Supporting information  Click here for additional data file
Genes (16): MITF EN1 ISLR PDE1A FEZF2 SHISAL1 TENM2 CNTNAP2 SCUBE1 TLR4 KCNJ6 GRIK2 CDH8 TBR1 ELMOD1 CALN1

Column: GLIA-70-650-s002.xlsx-3-DEGs_Male_ST_vs_Ctrl
Caption: **Supplementary Data**  Appendix S2: Supporting information  Click here for additional data file
Genes (269): EDNRA SHTN1 TBL1Y GRM3 FN1 DISP2 EFEMP1 TENM3 PCDHA6 CP KCNJ9 AJAP1 SPON1 KCNQ5 EPHA3 CYP1B1 SCN1A ABHD4 MYH14 FAM135B LRRC7 ZNF257 CNTN4 FLRT2 STMN2 DLGAP1 IFITM3 ERMN TUBB1 HMCN1 PGGHG DLX2 PCSK1 ZNF22 DCN CNTN2 CHST6 ME3 HTR2C ZNF717 ACAN COL6A3 CYP4V2 SLC6A6 CDCP1 H1-0 HLA-DRB1 EDN1 NFASC DNAJC15 MELK HLA-B PCDHGB7 ZFY PDGFRA SAMD9L TNFRSF10A CLMB SATB2 DKK2 NR2F1 GPRIN3 PTBP3 TSTD1 AHR DCT FZD5 PCDH15 NPY2R TMEM119 FREM1 DDIT4L ZNF492 ACTG2 H1-1 SHISA9 GDPD5 ITGB5 ICAM1 MN1 SP9 TTR PHLDB2 PLXNC1 CA3 POTEF ST8SIA3 PTPRN2 HLA-DRB5 KDM5D SNTB1 COL12A1 RPS26 GRIA1 CA12 SLC1A3 NKX2-1 CNTNAP3B USP9Y PDE2A MEOX2 SLC7A5 SHISA3 KCNMA1 PLXNA2 SLC16A14 SPINK5 NLGN4Y CCSAP OSBPL10 EPHA5 GSTM1 MEGF11 FRMD4B PDLIM1 ENTREP1 H4C6 NEK9 ERAP2 PARP8 CALCRL ZNF33B NRG1 CTSF FBP2 HLA-A MRPL23 MYRIP CDH13 SLC8A1 FRRS1L GAS7 SSTR2 DDX3Y OSBPL6 COL1A1 RAPGEF4 PRKCB CELF3 SFRP4 MT1E FGFR2 SHISA6 KIF21B UTY ETS1 TMCC3 ADRB2 PDGFD CXCL12 ST8SIA4 MECOM ST8SIA5 ETFB CHL1 SEMA3C HLA-DQA1 ACOT2 FGD3 FRMD5 SNAI1 NTF3 TENM2 SLC15A2 CCSER1 HLA-DQB1 ENOX1 PCDHGA10 MEGF10 PCDHB5 RUNX1T1 RPS4Y1 HAP1 ZNF98 MSX1 ACCS TESC PGCKA1 GRIK3 LRRC34 TRPM8 CEBPZOS ZFP3 COL1A2 FSIP2 GABRB2 VSTM4 DNAH9 ARHGAP18 TMSB4Y BGN TBX1 SKAP2 LGALS1 TUSC1 PCDH11Y IGFBP3 ZNF804A AP1S2 C6orf141 ALK GPD2 COL22A1 TMEM132D WNT7A TMEM132C GAD2 VSTM2A TBX18 KCNK2 GATM OTX2 CSPG4 TAGLN SCNN1B RHBDL3 GPX7 FAM193B KCNA1 RBBP7 LAMB1 SULF1 CA2 COL5A1 BCL11A PXDNL GALNT15 PIP5K1B MATN2 AHNAK2 KIAA1217 GDF7 EMILIN2 PBX3 HAPLN1 PCDHA11 FBLN2 B3GALNT1 FLNC PTK2B DTHD1 PLAAT4 PARM1 TGFBI PYGL CPXM2 LHX2 CNTN1 AKAP17A KHDRBS2 TRAM2 ZNF835 TRIM58 SLC7A8 POSTN EHD3 HLA-C ACTA2 STK17B SLC15A4 EIF1AY PTPRT NBPF26 PRRX1 PTPN3 CMYA5 LMO2 EXPH5 SEMA3A

Column: GLIA-70-650-s002.xlsx-3-Unnamed_1
Caption: **Supplementary Data**  Appendix S2: Supporting information  Click here for additional data file
Genes (268): EDNRA ACOT2 KCNJ9 EDN1 OSBPL10 CNTN1 GRIA1 DTHD1 ZFY ENOX1 ARHGAP18 PLXNA2 VSTM2A DCN H4C6 FREM1 SEMA3C KDM5D ACCS PCDHA11 TRPM8 FRRS1L ZNF804A LRRC34 GATM HAPLN1 SLC7A8 SLC8A1 DDIT4L GABRB2 GPRIN3 CP PGCKA1 PHLDB2 COL22A1 SPINK5 SPON1 FGD3 GDF7 COL1A1 FAM135B DLGAP1 TENM2 HLA-B RPS4Y1 SNTB1 POSTN EMILIN2 HLA-C SLC15A2 NLGN4Y ERMN H1-1 GAD2 SHISA6 TTR GPD2 IFITM3 TUSC1 H1-0 ZNF22 PTK2B MYH14 ZNF257 PCDH11Y TBL1Y LRRC7 SKAP2 GPX7 PLAAT4 ICAM1 LHX2 PDE2A SULF1 AP1S2 ST8SIA4 ZNF492 KCNA1 MT1E VSTM4 IGFBP3 RAPGEF4 OTX2 PGGHG FBP2 CPXM2 BCL11A MEGF11 CEBPZOS SLC7A5 MELK PXDNL CA3 NKX2-1 CMYA5 HLA-DRB5 ENTREP1 PIP5K1B NFASC PCSK1 CELF3 TRAM2 MEGF10 NEK9 EPHA5 FLRT2 CNTNAP3B CYP4V2 AHR PCDHB5 MSX1 WNT7A TBX1 PCDHA6 NTF3 OSBPL6 CXCL12 ETFB KCNK2 ZNF33B CCSER1 ZFP3 B3GALNT1 ST8SIA3 SCNN1B ADRB2 ACAN PRKCB COL12A1 FZD5 TMEM119 PCDHGA10 GRIK3 LGALS1 FBLN2 SP9 PTPRN2 DNAJC15 KIAA1217 SLC1A3 C6orf141 DISP2 SCN1A TBX18 CA2 FLNC LAMB1 PDGFRA FN1 CHST6 HLA-A ABHD4 PTBP3 TUBB1 DLX2 ALK KIF21B AHNAK2 ITGB5 TMEM132D AKAP17A TESC ACTG2 MEOX2 ZNF835 ZNF717 COL5A1 ERAP2 NRG1 GALNT15 ETS1 MATN2 NR2F1 TGFBI DDX3Y PARP8 ME3 CTSF USP9Y UTY TMEM132C SLC16A14 CCSAP EHD3 SHISA3 EFEMP1 EIF1AY BGN PYGL CLMB MN1 COL1A2 FAM193B HLA-DRB1 STMN2 RHBDL3 EPHA3 CNTN4 RUNX1T1 FRMD4B TENM3 HAP1 PBX3 GAS7 MECOM SNAI1 SSTR2 FRMD5 SEMA3A MYRIP SHISA9 LMO2 PTPN3 SLC15A4 PCDHGB7 FSIP2 STK17B CDH13 PTPRT HLA-DQB1 SFRP4 CALCRL DNAH9 TAGLN TMCC3 RBBP7 ST8SIA5 POTEF GRM3 DCT PLXNC1 PDGFD GSTM1 SHTN1 HTR2C KCNQ5 HLA-DQA1 AJAP1 CSPG4 HMCN1 ACTA2 PRRX1 GDPD5 CNTN2 SATB2 TMSB4Y DKK2 CDCP1 COL6A3 SLC6A6 KCNMA1 CYP1B1 NPY2R TSTD1 PARM1 KHDRBS2 PCDH15 FGFR2 TNFRSF10A CA12 NBPF26 SAMD9L RPS26 CHL1 EXPH5 PDLIM1 ZNF98 TRIM58

Column: GLIA-70-650-s002.xlsx-4-DEGs_All_HT_vs_Ctrl; GLIA-70-650-s002.xlsx-4-Unnamed_1
Caption: **Supplementary Data**  Appendix S2: Supporting information  Click here for additional data file
Genes (26): SLC13A3 ANO5 PCDHGC3 PRND SYT16 AMER3 SIAH3 SPON2 TMEM229B GCNT1 CPLX2 TFAP2C ESRRG CYGB PLPPR1 TCERG1L RSPO3 SRRM4 NEUROD6 RIMBP2 SEMA3D RALYL ATP8A2 QNG1 SHISA6 CLEC19A

Column: GLIA-70-650-s002.xlsx-5-DEGs_Female_HT_vs_Ctrl; GLIA-70-650-s002.xlsx-5-Unnamed_1
Caption: **Supplementary Data**  Appendix S2: Supporting information  Click here for additional data file
Genes (116): KCNQ3 NPR3 ADGRL2 DOCK9 STMN2 PARM1 DPP6 UNC13A ARAP2 JAG1 QNG1 MITF PLPPR1 NSG1 GDAP1L1 FLT1 SLIT1 THSD7A IRX2 LRRC7 DCC SHISA2 FOXF2 DGKB S100A16 SHISAL1 FRAS1 SLCO3A1 WDR72 GRIK2 COL24A1 EPHB1 DAB2 SPINT2 GOLGA7B RBM24 RGS4 SRRM4 SPP1 MFAP3L KCNJ6 GUCY1A2 LRP8 PDE1A CD74 PPFIA2 SAMD5 CNTNAP2 XKR7 DNAAF19 KIT ARHGAP44 GALNT15 ANO5 RUNX2 ARHGAP24 PRRX1 ELMOD1 CDCP1 LPAR4 EDIL3 PCLO SLITRK1 TGFBI ISLR PTPRD TENM2 TBR1 NELL1 INA SHANK2 SLC6A15 PAK5 CALN1 PRICKLE1 TFAP2C S100A10 SEMA3C TNC EPHB2 FSTL5 TRIM67 MYT1L MRAP ANGPT1 HPCAL4 FEZF2 NSG2 SPARCL1 SLFN5 ELAVL4 TRIM47 CCN2 CPLX2 EDN1 TGFBR2 ADAM12 PDE4D ROR2 RBFOX1 PDLIM1 DUSP4 CNTNAP5 ETS2 TLR4 FRY SLC6A6 HLA-DPA1 ATP8A2 NKD1 TSTD1 SLC7A8 DOCK5 RIMBP2 PRDX6 TGFB2

Column: GLIA-70-650-s002.xlsx-6-DEGs_Male_HT_vs_Ctrl
Caption: **Supplementary Data**  Appendix S2: Supporting information  Click here for additional data file
Genes (643): LAMA2 EMP1 RGCC ASXL2 PDPR TRANK1 RAPGEF5 BATF3 PCDHGC3 H2BC14 ZNF439 PLAT TENT5B SAMD9L LRRTM3 HNF4G COL4A6 LANCL3 FBP2 THSD4 ESRRG NPTX2 ENTREP1 KCNIP1 AXIN2 FAM221A IGF2BP1 PCDHA6 MMRN1 EMB CYBRD1 MYORG GRM8 HLA-DQB1 PAX3 CAV1 KRT18 NDNF NUPR1 EXPH5 ANO1 ENOX1 EPHB3 AP1S2 RGS9BP MRPL23 TMEM132D POTEF GPR176 NDRG1 VAX1 CA11 ETFB CCKAR KCNQ5 S1PR3 PTPRT CARD6 MXRA5 WLS NQO1 FTL PIPOX FRAS1 PPP1R14C DDIT4L CALB1 COL6A2 RSPO1 MYRIP TANC2 GPR75 ELN ST8SIA5 PRSS12 BMP6 SPON1 KIAA1614 NPNT COL22A1 SHISA6 A2ML1 TMEM132B KCNN3 DISP2 TEK DDX3Y BMF H2AC14 STK17B GRM3 KCNC1 ADCY8 IER5L GPX7 THY1 ABCA7 FDXR FSIP2 PCDHGB5 AK5 OSBPL10 SUSD4 MOXD1 MOB3B LAYN PDE2A FEZF1 NR3C2 ERICH3 TBL1Y SLC15A4 MFAP2 FMN2 EHD4 SPTLC3 ALK FAM111A LIPH UBE2E2 TPPP3 UTY TMEM229B FLRT2 FEZF2 GALNT13 TCERG1L TSPO SLC7A5 CXCL12 ACTN2 DRAXIN LHX2 NIBAN1 ARAP2 KCNA1 KCNH7 FLT1 ACCS GPRC5C SRPX2 COQ8A TCEAL7 CCDC150 DAAM2 CPD IL17D PAPLN MSX1 CYGB LRGUK NKX2-1 CRYAB RSPO3 SEMA3C PLEKHA6 TRIM4 TPM2 ANKRD1 CHI3L1 ME3 POLR2A KANK4 GTF2IRD2 SLFN5 RAB11FIP1 MFHAS1 CACNA2D1 HMCN1 SEMA3A ADAM19 CTSV SEZ6L2 ERMN NIM1K NPM3 TKTL1 PCDHGA8 FGF17 CAVIN1 CPXM2 N4BP3 DNAH7 FGF12 HLA-C DACH1 TTR NNAT CRABP2 SH3BGRL2 DKK2 DUSP6 PRDM16 AJAP1 NFIC SERPINI1 SLIT3 ADRB2 NLRC5 PLSCR4 CNTNAP2 P4HA2 ADAMTS9 PTPN3 HDAC11 WNT7A LRP2 ALDOC KCNJ13 DLX6 CA3 PCDHA10 LGI2 IGFBPL1 IRS1 ECM2 PIEZO2 CHL1 PKP2 PLA2G4C TUBB1 TSHZ2 TRPC4 ASMTL KCNK13 RNF38 NR2F1 NBPF26 SAMD5 PHLDB2 COMT COL4A3 CCDC102B EPHA4 IRAG1 CDCP1 LAMP5 CAMK2N1 OLFM3 SPON2 DLK1 DCN CRYM SPINK5 NKD1 FAM124A GRAMD1B CYP7B1 SLC25A43 MYLK FN1 OCA2 LRRC17 ZPLD1 TRIM58 SLC7A8 TRPM4 NKX6-2 GPD1 DOK7 HCN1 LRRN4CL DCT MYLIP RBM20 AKAP17A PTPRU CSPG4 SGCD CPA4 LMOD1 MFAP4 CDO1 MYO3B HLA-B CP MMS22L WNT2B PDLIM1 SCN1A SIX6 B3GALNT1 PRSS56 CAMK2A IRAK1 CDH8 ATP1A2 DLL3 ZIC4 STN1 WDR76 PALMD ATP8A1 KCNN2 NPTXR CNTN4 NMNAT2 KANK3 SYNJ2 TMPRSS7 ANOS1 CLEC19A ZFY SLC9C2 TMPRSS2 GBX2 CFAP251 TSPAN9 ARPP21 SNAI1 IGFBP7 RBP1 ACTA2 MELK ADAMTS1 CTNNA2 ADAMTS17 MAST4 SLC15A2 SLC2A12 VSTM2L CLDN10 GCNT1 RBM47 KCNG1 CREB5 COL5A1 HLA-DRB5 ANKRD36 POTEE TNFRSF1B TM4SF1 WNT10B WNT5A ACOT2 SIDT1 PLPP4 SLC6A15 CRLF1 GALNT15 ANKRD34B CSMD1 FGF8 TBX1 PCDHB16 SIAH3 NLGN4Y CFI DPYD NAV1 NAV3 GAD1 FBN1 AHR LAMB1 STC2 CDH3 CXCR4 KLF9 TMSB4Y NRG1 H4C13 APOE ERAP2 H1-1 KCTD12 LRRC34 GUCY1A1 SYT16 SPRY1 EYA4 EFEMP1 SHTN1 INHBB TSHZ3 EDN1 DTX4 TYRP1 TENM3 PCSK1 MAB21L2 OTX2 SLIT1 GAS7 IGFBP3 KLF4 TSPYL5 NEB COL8A2 SYNGR3 ICAM1 TNFRSF21 MEIS2 SULF1 FAM89A NIPAL3 COL1A1 CASP8 RPS4Y1 GMPR ACTG2 SLC40A1 CILP2 GCK MXRA8 NEXMIF B3GALT5 TM4SF18 HS3ST1 CSDC2 KDM5D PCDHGB4 SERPINF1 KMT2D RALYL FBXO2 HSD17B11 COL4A4 WFIKKN2 SLC27A2 KLHL14 LYPD1 TNNT1 DTHD1 SH3BP5 OLFML3 RRM2 NFASC KRT8 TCEAL2 RPS26 CNTN1 COBL MECOM CNTN2 ST8SIA4 CMYA5 GDF10 GALNT10 FGD3 NTF3 IL6R ACADL GPNMB LRAT PLS3 COL1A2 CAV2 LEF1 ARHGAP24 PCDHGA3 MLLT3 FLNC GPR85 KHDRBS2 TMEM169 SLC16A12 PCDHGB6 GDF7 PRND ANK1 CTSZ COL24A1 MYH14 GUCY1B1 MAP3K5 PCDHA9 EDNRA ZNF835 PRRX1 IFITM3 ATP2B1 TGFBI COL14A1 RIMS1 KCND2 SORCS1 DAB2 CD109 GALNT5 DSP TRH PCDHB5 NRXN1 EPHA2 NAP1L2 FAM193B COL8A1 LYNX1 SPHK1 MBNL3 ABCC4 SPEN GRIK2 P2RX7 LMX1A H2BC3 CA4 RSPO2 SCNN1B FAXDC2 SHISA4 ALPK1 RNF152 GBP1 PTGDS CLDN5 KCNK10 RERG HPD ITIH5 EGFL7 COL9A2 GRM5 SPINT2 MYO5C EIF1AY BCO1 PIP5K1B CADPS2 TMEM163 TENM2 WNT11 SKAP2 NPY2R LCA5 FMOD SELENOM H4C6 EPHA3 KIAA1217 RASGEF1B PTBP3 OSMR TRPM3 MRGPRF ZNF98 NGEF MGP SLC8A1 PBX3 RARG SP9 LGI1 DNAJC15 RAB7B HTR2C USP9Y LIMD2 NEUROD6 ZNF492 SUSD1 ZFP36 PTGES RNF135 ADAMTS4 SLFN13 KAZN IRF6 TAGLN ITGA3 CD38 B4GALNT3 GSTM1 ZFHX4 PDGFRB SOX13 FZD8 TSTD1 GLI3 LRRC3B SLC16A3 FOXB1 IGSF9B SCN2B FAM135B TGFB3 HLA-A ZNF257 FBLN2 CYP1B1 PMCH SIX3 DLGAP1 SLC6A20 CDC7 SP5 NSG1 ISLR DNAH9 SCARA3 CXCL14 HEY1 TUSC1 ILDR2 MKI67 BRCA2 NRG3 RCOR2 GABRQ RIPPLY3 PTPRN2 WNT7B PDGFB MCC RTN2 PPM1K DMKN GAS2L3 EMILIN1 CAPG RAPGEF4 FRMD6 GRHL3 GBP3 EMILIN2 SHISA9 COL26A1 GPC2 ANXA3 CTSF DEPTOR AGPAT2 PPFIA1 MEOX2 WDR72 ELAPOR2 GDPD5 COL21A1 CHRDL1 BICD1 DDN ZFP3 TMCC3 CTTNBP2 HERC6 ZNF714 FGFR2 TFAP2B ATP13A4 ENDOD1 NLGN1 SP140L

Column: GLIA-70-650-s002.xlsx-6-Unnamed_1
Caption: **Supplementary Data**  Appendix S2: Supporting information  Click here for additional data file
Genes (642): COL24A1 KCNN2 TENT5B SUSD4 PRND ENTREP1 NFIC ARHGAP24 S1PR3 THY1 LYPD1 NNAT COL1A2 GBP1 FMOD GPD1 CPA4 PTPRN2 EMILIN2 TSPYL5 MYH14 ST8SIA5 PCDHGB5 GCK PTGES LRRC34 TENM3 MXRA8 DUSP6 KCNN3 GABRQ PTBP3 NEXMIF IGF2BP1 PTGDS ALDOC CXCR4 NR3C2 PAX3 MYO3B OLFM3 ACADL HDAC11 FBP2 FAM221A KCNC1 BCO1 GPR75 HLA-C H2BC14 CA11 SPTLC3 LRAT PCDHB16 H2AC14 RRM2 SKAP2 SPRY1 SLC7A5 TUSC1 NLGN1 SRPX2 TSPO CXCL12 MFHAS1 ECM2 P4HA2 STK17B RAPGEF5 KRT18 PLAT POTEF PPFIA1 ARAP2 CAMK2N1 SPON2 CPXM2 BMP6 ANKRD34B ATP8A1 GPR85 ZIC4 PRSS12 RNF135 ELAPOR2 KLHL14 TM4SF1 CAV2 WNT5A COMT SH3BP5 OSMR DCT CTNNA2 LAMA2 KCNJ13 B4GALNT3 SLC2A12 PCDHGA3 CCKAR VSTM2L DAB2 GALNT15 SAMD5 MBNL3 PDGFRB H1-1 LYNX1 PCDHA9 NDRG1 SLC16A12 CRABP2 GMPR CTSF RBM47 AK5 GAD1 GDF10 MMS22L LRRC17 ACCS COL6A2 PDPR COL21A1 KCNK10 CADPS2 DTHD1 PCDHA6 DKK2 SLIT3 SLC15A4 GPR176 OTX2 NSG1 LGI2 COL26A1 NAV3 ENDOD1 PDLIM1 ME3 HLA-DQB1 FRAS1 ANK1 SPINT2 TMCC3 SUSD1 TRIM58 NRG3 TM4SF18 PCDHGB4 SLC27A2 LRP2 COL14A1 RBP1 RNF38 MELK PDGFB CDCP1 FAM124A PDE2A H4C6 MYLIP RAPGEF4 COL4A4 DSP TGFB3 TEK CNTNAP2 SEZ6L2 DDIT4L CYGB TAGLN TMEM132D FGFR2 SPEN ABCA7 NQO1 WNT11 MECOM ITGA3 TRPC4 NKD1 GRM8 AXIN2 KIAA1217 ST8SIA4 ANO1 POTEE KAZN ALPK1 TGFBI PRDM16 SELENOM TNNT1 KCNH7 ADAMTS17 GUCY1A1 MOB3B EHD4 USP9Y SYT16 WNT7B NPM3 COL1A1 LAYN FN1 KCNA1 ITIH5 MAP3K5 CD109 CSMD1 PCDHGB6 ANKRD1 AGPAT2 EPHA4 ADRB2 CYBRD1 DNAJC15 CNTN2 ATP2B1 SCN1A RERG POLR2A GTF2IRD2 COL22A1 DLL3 NKX6-2 STC2 RCOR2 COBL SLFN13 SIDT1 GDPD5 IL6R LHX2 FOXB1 LAMP5 IER5L UBE2E2 NIPAL3 ZFP3 GPNMB KANK3 N4BP3 ZNF439 TMEM132B FGD3 MAB21L2 BICD1 CCDC102B TMEM229B TMSB4Y MEOX2 ZNF257 TSTD1 SHISA6 PPP1R14C DOK7 RIMS1 CACNA2D1 CHL1 MRGPRF RIPPLY3 SH3BGRL2 RSPO2 DLGAP1 CSDC2 CDC7 EMILIN1 ASMTL CA4 HPD KIAA1614 ACTA2 CRYAB AP1S2 CPD OLFML3 ERAP2 AKAP17A RSPO1 SHTN1 CNTN1 CYP1B1 CAPG KCTD12 DISP2 ENOX1 ETFB LRRTM3 NGEF TRANK1 SLC6A20 DLK1 ERMN WDR76 MSX1 NPTXR SAMD9L KRT8 CAVIN1 SLC8A1 BMF PTPRU HSD17B11 RTN2 ZFP36 MYO5C COQ8A DNAH9 FAXDC2 TRH VAX1 CLDN5 B3GALT5 WFIKKN2 ADAMTS1 CRYM FAM135B KMT2D KLF4 RAB7B FEZF2 OCA2 FLRT2 KANK4 TMPRSS7 CP GUCY1B1 B3GALNT1 ACTG2 HMCN1 PTPN3 TMEM169 SP5 MYRIP THSD4 FGF17 IGSF9B ABCC4 SYNJ2 PALMD MMRN1 EXPH5 IFITM3 FEZF1 RNF152 ZNF714 GAS7 APOE HERC6 MYORG NRG1 PIP5K1B HLA-A CDO1 LCA5 TFAP2B CXCL14 LANCL3 ZFHX4 LIMD2 MEIS2 TNFRSF1B TTR NRXN1 AJAP1 TCERG1L NEB MLLT3 HEY1 WNT2B MFAP2 STN1 PLA2G4C CLEC19A HLA-B SEMA3A EPHA2 KLF9 A2ML1 PCSK1 BATF3 FBXO2 TKTL1 ADAMTS4 TSPAN9 EFEMP1 CARD6 PLS3 GRM5 DEPTOR CRLF1 ERICH3 EIF1AY DMKN SHISA9 ACOT2 CDH3 LRRC3B IGFBPL1 HTR2C SHISA4 GPC2 SPHK1 FZD8 COL9A2 NFASC SP140L MFAP4 TCEAL2 IRAK1 PCDHA10 MAST4 NIBAN1 NPY2R GPX7 HS3ST1 SLC25A43 SLC40A1 PHLDB2 OSBPL10 DAAM2 RBM20 INHBB KCND2 EYA4 FRMD6 TMPRSS2 NPTX2 TSHZ3 DLX6 SORCS1 UTY WLS CILP2 SGCD SLC15A2 TBL1Y HCN1 MOXD1 NAP1L2 NR2F1 SEMA3C ILDR2 IGFBP7 KCNIP1 FSIP2 CHI3L1 GRAMD1B SLC9C2 GALNT10 PMCH KCNG1 GBP3 CFAP251 GLI3 SLIT1 RSPO3 PCDHB5 PRRX1 CA3 LIPH EDN1 COL4A6 NDNF GSTM1 SLC7A8 LMX1A H4C13 MKI67 GCNT1 GAS2L3 CTTNBP2 TENM2 NEUROD6 SERPINI1 GDF7 CREB5 CCDC150 DTX4 FAM89A CMYA5 SERPINF1 KHDRBS2 GBX2 ZNF98 GALNT13 TNFRSF21 ATP13A4 CFI SULF1 PIEZO2 ZNF492 WNT7A ADAM19 NBPF26 NAV1 RARG WNT10B DDX3Y FGF12 PBX3 SLC6A15 LRRN4CL ARPP21 TBX1 FLT1 KCNK13 CAMK2A ELN CHRDL1 ANOS1 PRSS56 ATP1A2 GPRC5C TSHZ2 NTF3 PPM1K IRAG1 RGS9BP EMP1 NMNAT2 SCARA3 PCDHGA8 HNF4G EMB SNAI1 SPON1 NUPR1 LRGUK AHR TPM2 PTPRT HLA-DRB5 P2RX7 FGF8 TRIM4 SP9 RGCC ALK PAPLN RPS4Y1 PLPP4 FAM193B GRIK2 DACH1 IRS1 GRM3 CDH8 LGI1 SIAH3 RAB11FIP1 ICAM1 RASGEF1B ZFY PCDHGC3 H2BC3 DNAH7 KDM5D COL4A3 EPHB3 PLEKHA6 ASXL2 ADAMTS9 TRPM3 FTL ACTN2 CASP8 RALYL SPINK5 NIM1K IGFBP3 DRAXIN TUBB1 ANKRD36 CSPG4 ISLR LAMB1 GRHL3 ESRRG CALB1 FAM111A LEF1 CD38 ADCY8 SLC16A3 RPS26 TMEM163 SLFN5 TPPP3 NLRC5 CTSV SCNN1B PKP2 TRPM4 IRF6 FBN1 MXRA5 NPNT NKX2-1 CTSZ SCN2B DDN CNTN4 ZPLD1 MGP SOX13 BRCA2 TYRP1 COL8A1 FMN2 TANC2 KCNQ5 FLNC NLGN4Y EDNRA PIPOX GALNT5 SIX6 DCN CAV1 PLSCR4 FBLN2 ZNF835 LMOD1 SIX3 COL8A2 COL5A1 MCC SYNGR3 ANXA3 MYLK EGFL7 CYP7B1 DPYD CLDN10 FDXR IL17D EPHA3 TCEAL7 WDR72

Column: GLIA-70-650-s002.xlsx-7-DEGs_All_ST_vs_HT; GLIA-70-650-s002.xlsx-7-Unnamed_1
Caption: **Supplementary Data**  Appendix S2: Supporting information  Click here for additional data file
Genes (27): BCL11A SHISA3 GPR88 NGEF ZNF439 RORB GCNT1 DSCAML1 GABRA5 MYB GDF7 DNAH9 SLC6A20 CCSER1 SLC6A6 TMEM132D NTNG1 EPHA5 PLD1 PTPRN2 NSG2 H2BC14 NOL4 LMO3 KIF21B CPLX2 MEIS2

Column: GLIA-70-650-s002.xlsx-8-DEGs_Female_ST_vs_HT; GLIA-70-650-s002.xlsx-8-Unnamed_1
Caption: **Supplementary Data**  Appendix S2: Supporting information  Click here for additional data file
Genes (8): SLC6A6 TAGLN BCL11A ADGRL2 CEMIP EPHA3 H3C12 LMO3

Column: GLIA-70-650-s002.xlsx-9-DEGs_Male_ST_vs_HT; GLIA-70-650-s002.xlsx-9-Unnamed_1
Caption: **Supplementary Data**  Appendix S2: Supporting information  Click here for additional data file
Genes (105): PRNP MEIS2 GALNT5 ATP1A2 H2BC9 MMS22L RIPPLY3 ADAM12 IFITM1 ISM2 CADPS2 MATN2 LRRN4CL CDH3 EPHA5 NEFL GRM8 DUSP6 CALB1 LGI1 CAVIN1 S100B PCDHGB7 ITGA3 GRIN2A STMN2 CD9 PLAT NIPAL3 KMT2D PCDHA11 COL8A2 MPC1 HTR2C LYPD1 GPR39 APOE PLXNA4 RSPO1 TRH CA4 H2BC3 RBM47 SLC6A20 EOMES GRIK3 PI15 ZNF521 PRND TSPAN9 PIP5K1B PIPOX EMB NKX2-1 NRXN1 GALNT12 RIMS1 COL18A1 CHCHD2 PCSK6 NIBAN1 PTN ZNF439 SERPINF1 PCDHGA3 RAB11FIP1 NGEF EDNRB CNR1 KIF21B CHST7 NNAT NKX6-2 FAM135B LRRC17 NAV3 SPEN KRT8 COL22A1 EMP1 TM4SF18 DAAM2 ZIC4 GABRB2 GPR158 CYBRD1 TTR CLDN5 CAV1 SLA SPOCK2 HPD THY1 GCNT1 ADAMTS9 FEZF2 SHISAL1 ENDOD1 SP5 NEUROD6 SULF1 MYLK SCG2 COL9A2 TMEM132C

Column: GLIA-70-650-s002.xlsx-10-DEGs_Twins_vs_Ctrl; GLIA-70-650-s002.xlsx-10-Unnamed_1
Caption: **Supplementary Data**  Appendix S2: Supporting information  Click here for additional data file
Genes (31): NLGN4Y ZNF99 SPINK5 MITF ZFY SLC13A3 PDE1A PHF24 SHISA6 SKAP2 ZNF98 ATP10B GALNT3 NELL1 CALN1 ANO5 SYT16 EIF1AY ELMOD1 QNG1 PCDHGA10 ZFP3 TRIM58 PCLO KDM5D TMC5 NUTM2E DDX3Y POTEF TCERG1L NAPRT

Column: GLIA-70-650-s002.xlsx-11-DEGs_Female_Twins_vs_Ctrl; GLIA-70-650-s002.xlsx-11-Unnamed_1
Caption: **Supplementary Data**  Appendix S2: Supporting information  Click here for additional data file
Genes (141): LRRC7 ROBO1 DDN TAGLN2 ADAM12 NEUROG2 DGKB RYR2 HTATIP2 SAMD5 CBLN3 CLEC2D RAPGEF4 TENT5B ATP10B DCLK3 LINC02798 COL23A1 TSTD1 NMNAT2 PHF24 TNC TBR1 HPCAL4 LEF1 SHISA2 CNTNAP5 PPFIA2 CDH22 CDH8 TRIM67 SLCO3A1 TFAP2C GUCY1A2 FLT1 FEZF2 FOXF2 ST6GALNAC2 PENK LYPD1 TAPT1 DOCK9 ISLR DOCK5 CHST8 SLC5A2 GRIK2 IRX2 ACHE SLITRK6 DACH2 KCNN2 TFAP2B CNTNAP2 NOD2 PPP2R2C DNAAF19 DKK1 LRAT RGS4 ARHGAP44 MRAP GPR35 SLC7A8 QNG1 CCDC3 PEX5L ATP8A2 MYT1L PLAG1 NBEA NKD1 TRIM47 ANO5 EDIL3 KCNJ6 PTPRD TMT1B SRRM4 SERPINI1 PDE1A CA10 JAG1 ELMOD1 RHBDL1 FRAS1 SLC4A5 GYPC HECW1 PDLIM1 VGF TMEM63C ERC2 SHISAL1 SYT13 FXYD2 ALS2CL TENM2 IGSF21 SLC6A15 PGM5 SLC6A17 RNF43 RET MITF CMPK2 HIC1 KLHL29 SHANK2 CUX2 THSD7A HTR2A JAKMIP1 PCLO SHISA6 CLSTN2 RIMS2 RUNX2 TOGARAM2 UNC13A EN1 LGI4 DPP4 RBM24 ADGRA1 ULBP1 IGFBP4 FRMPD4 CALN1 NAPRT ETS2 TLR4 NELL1 CACNA2D2 PDE4D DAB2 CNTN4 NEUROD2 CAMKV PRDX6 KCNQ3

Column: GLIA-70-650-s002.xlsx-12-DEGs_Male_Twins_vs_Ctrl
Caption: **Supplementary Data**  Appendix S2: Supporting information  Click here for additional data file
Genes (452): PCBP3 ETS1 RTN2 LRRC17 FGF8 SLC25A43 PGGHG ZNF98 PRDM1 SIX6 EMB RNF43 SHISA6 AP1S2 COQ8A DISP2 DYNC1I1 SPINK5 GPRC5C PLEKHA6 ARAP2 LRRN4CL MYLIP MFAP5 MEOX2 WNT7A TFPI2 TPPP3 EXPH5 CXCL14 CCSER1 BRINP2 RBM20 SLFN5 GBX2 ZNF454 COL21A1 MCC ZFP36 LRRC34 CDH8 EDNRA SLC15A4 AJAP1 KLF4 PCDHGB6 ICAM1 IER3 GALNT15 NDNF PHLDB2 ERAP2 TBX18 ASPN GPC2 PLAUR SLC26A7 CNTN2 PTPRT WNT2B MAST4 IFITM3 PALMD NLGN4Y CNTNAP2 TBL1Y PCDHGA10 SERPINI2 GRM5 TBC1D3L ADGRA2 HS6ST3 GSTM1 AHR ABCC4 SH3BGRL2 TRIM4 SHISA9 VSTM2A CXCL12 SOX13 OLFML3 AGAP9 HLA-B CCDC170 ENTREP1 KANK4 MSX1 RNF152 OTX2 COL8A1 RNF135 HLA-DRB1 HAPLN1 DSP RCN3 CDH3 TNFRSF10A STC2 COL5A1 TAGLN EFEMP1 SEMA3A FLNC CFAP251 TMCC3 ACCS IRAG1 LRATD1 POSTN PTBP3 SIX3 RSPO1 SLC7A5 PBX3 CCKAR HLA-C WNT5A FMOD RPS4Y1 SIGIRR RHBDL3 TPM2 VAX1 NEK9 EYA4 HLA-A CARD6 CNTN1 KCNJ9 SLC16A12 PRH1 EDN1 GDF7 GREB1L PDE2A UTY KCNG1 TRH EPHA3 SULF1 PARM1 SLC6A15 HPD FRMD6 CD248 TNFRSF1B KCNJ13 FBLN2 SP140L WDR72 CYP7B1 KCTD12 KCNMA1 RPS26 CMYA5 COL1A2 SLC8A1 FRAS1 MYO3B TUBB1 PLA2G4C CHL1 KCNK10 COMT SFRP4 SNAI1 SP5 PCSK1 CPA4 PYROXD2 KCNN2 H1-0 COL14A1 NTF3 ADCY8 DAB2 ETFB IGF2BP1 WASHC1 ME3 SCG5 CA3 GPX7 SCN1A GAS2L3 SLIT3 DNAJC15 SLC15A2 ST8SIA5 ERMN TNNT1 HLA-DQB1 GATM SST ASB9 SCNN1B ERICH3 NMI PLCL1 ZFY ADRA1D PCDHB16 RAPGEF4 WNT11 PTPN3 NABP1 IGFBP3 NKX2-1 TSPAN9 SLC27A6 POTEF ATP8A1 H4C6 KIAA1217 PMCH GTPBP3 FOXD1 NPY2R GRM3 FGFR2 TMEM229B SYNGR3 MFSD2A FGF17 FGD3 ZNF804A STK17B ACOT2 MEGF10 SEMA3C KHDRBS2 GTF2IRD2 DPPA4 SIDT1 OSMR ACTG2 LHX2 PDLIM1 TKTL1 RUNX1T1 CHI3L1 GMPR NUPR1 CPXM2 HNF4G COL1A1 PRSS56 TTR ACTA2 RCOR2 COL6A2 ACADL ST8SIA4 S1PR3 CEBPZOS MRPL23 ZNF717 MGP OLFM3 ISLR KLHL8 ADAMTS5 TEK FAIM TENM3 PPM1K CP SLC18A1 NRG1 BEX5 FBP2 DOK7 HSD17B11 FAM193B ASTE1 CSPG4 LEF1 AXIN2 NR2F1 CNTN4 TMEM119 FLRT2 NSG1 SUSD1 FLT1 SLC6A6 NKD1 SLC35F4 ACAN AKAP17A HTR2C TRIM71 KLF9 ABCA4 GPR75 TMEM163 FAM221A TUSC1 KCNK2 CYP1B1 MPP1 BGN ENOX1 LAMB1 WFIKKN2 NKX6-2 FN1 SPON1 TCEAL2 MRGPRF DTHD1 CNN1 SELL RAPGEF5 KCNQ5 RFXAP ZFP3 DPYD FEZF1 LIMD2 SP9 PIP5K1B JPH2 TMEM151B BMP6 SLIT1 RTL1 SPARCL1 PCDHA6 MYH14 DCT RNF38 MFHAS1 SLC7A8 ADAM19 ZNF492 GAS7 F2RL2 NFASC BCO1 POTEE DDIT4L TGFBI KCND2 B3GALNT1 GDPD5 COL6A3 FSIP2 PRRX1 ASMTL RGS9BP LMOD1 DRAXIN PTGIS CTSZ CADPS2 ADRB2 B4GALNT3 IL6R LRAT LRRC55 GRHL3 CDCP1 TRIM58 FREM1 AK5 TENM2 CA4 LGI2 NEURL3 CCSAP CRABP2 MYRIP ARHGAP24 PCDHB5 TMSB4Y SKAP2 TMPRSS2 EMILIN2 CD109 PCDHGB4 DNAH7 FOXB1 HKDC1 TSHZ2 COL24A1 HCN1 OSBPL10 NIBAN1 EIF1AY CYBRD1 USP9Y PPFIA3 H4C13 TSPYL5 ANK1 SAMD9L NEB LCA5 H1-1 THY1 CAMK2A PDGFRB PRKX LAMA2 KCNA1 EMILIN1 CTSF HMCN1 EPHB3 DDX3Y MECOM SUSD4 ST8SIA3 TBX1 ZNF33B CDH13 PTGES TMEM132D TENT5B PCDH11Y MFAP4 MT1E DLGAP1 CAMK2N1 SRPX2 TGFB3 MXRA8 NBPF26 CRLF1 CILP2 BMF KDM5D ELAPOR2 ANO1 PTPRN2 PLS3 HLA-DRB5 CTNNA2 TMEM169 HEY1 ZNF257 TSTD1 SPHK1 DKK2 GALNT13 TSPO ALK GRIK2 MELK DCN

Column: GLIA-70-650-s002.xlsx-12-Unnamed_1
Caption: **Supplementary Data**  Appendix S2: Supporting information  Click here for additional data file
Genes (451): ETFB MYH14 HMCN1 CNN1 HKDC1 PCDHB16 TUSC1 DNAH7 TSPYL5 ASMTL CA4 LEF1 MXRA8 TMEM119 KDM5D GRHL3 SULF1 TNFRSF1B UTY NR2F1 TGFBI AGAP9 ADCY8 IGF2BP1 TSPO PDLIM1 WNT5A BMP6 RPS4Y1 F2RL2 HTR2C USP9Y ERICH3 CDCP1 HCN1 KANK4 THY1 ACTG2 GALNT13 ZNF98 LMOD1 NEB FBLN2 SLC26A7 SP5 AKAP17A DSP COL6A3 NBPF26 FLNC CADPS2 COL1A2 CRABP2 WNT11 OSMR FN1 FOXB1 CTSF ATP8A1 TGFB3 FGD3 JPH2 SHISA9 LCA5 IER3 LIMD2 SP9 SFRP4 EYA4 FREM1 HLA-DQB1 SOX13 RGS9BP DDIT4L ADAM19 LRATD1 SLC16A12 SLC7A5 SHISA6 TRIM4 RNF152 H1-0 MGP FMOD EDNRA ZNF804A EPHA3 MSX1 PALMD RFXAP MPP1 PTPN3 FAM221A PCDHGB4 FOXD1 ZFP36 CILP2 CCSER1 TMEM151B PDGFRB TCEAL2 LRRN4CL NEURL3 ERAP2 ASTE1 TFPI2 HAPLN1 NABP1 VAX1 FRMD6 RAPGEF5 MRGPRF CPA4 MEOX2 PCDHB5 FGF17 EIF1AY CYBRD1 SPHK1 S1PR3 ADGRA2 KCND2 PLCL1 NDNF ICAM1 H1-1 H4C13 SLC6A15 COQ8A SPON1 WASHC1 IFITM3 TSTD1 TKTL1 DOK7 NEK9 ENOX1 MECOM B3GALNT1 ZNF257 SPARCL1 COL21A1 PRKX HLA-B TMCC3 COL6A2 SEMA3C SLC15A4 TENM2 PARM1 NRG1 CCDC170 TMEM132D DDX3Y KCNJ13 KCNQ5 RUNX1T1 KLHL8 KIAA1217 GMPR CEBPZOS TRH ACTA2 NLGN4Y CNTN2 PYROXD2 ACAN OLFML3 GREB1L TAGLN PTPRN2 RCOR2 SELL GATM TRIM58 EMILIN2 SIDT1 DNAJC15 GPX7 ZFP3 KLF9 PRH1 HLA-A GTF2IRD2 HEY1 KCNG1 SEMA3A DLGAP1 TSPAN9 CPXM2 SLC15A2 AHR PCDHGB6 FBP2 GAS2L3 GPRC5C ACOT2 EXPH5 PCDH11Y TBL1Y TMSB4Y CDH13 SLC7A8 COL8A1 GRM3 CDH8 ELAPOR2 SIGIRR RTL1 RAPGEF4 DCT RBM20 NPY2R SPINK5 PMCH OTX2 TPM2 EPHB3 EFEMP1 KCNN2 SIX3 LRRC55 LRRC17 CA3 PTGIS GRM5 MFAP4 DRAXIN NSG1 TPPP3 FEZF1 GAS7 ZFY HPD NUPR1 PIP5K1B SH3BGRL2 NFASC ASPN ZNF492 PPFIA3 ACADL PCDHA6 TNNT1 DPPA4 NTF3 TNFRSF10A OSBPL10 MYO3B CAMK2A TUBB1 B4GALNT3 SST KCNK2 CYP7B1 PRSS56 FGFR2 GPC2 KHDRBS2 SLIT3 SLFN5 NKX2-1 PTPRT MAST4 ZNF454 CD109 COL5A1 SUSD4 SIX6 EMB KCTD12 LHX2 MEGF10 ETS1 COL24A1 HSD17B11 SP140L MT1E LAMB1 CCSAP SNAI1 SLC25A43 CD248 MCC DKK2 PDE2A SLC27A6 KCNMA1 FLT1 SCN1A HLA-C GDF7 SCNN1B MYRIP RSPO1 GRIK2 ANO1 SRPX2 H4C6 COL1A1 ST8SIA5 HS6ST3 ALK MFHAS1 ABCA4 SCG5 SLC8A1 ADRA1D GTPBP3 GSTM1 VSTM2A GPR75 NMI FLRT2 ISLR POTEF BCO1 LRRC34 COMT CTNNA2 PLA2G4C KCNK10 AK5 CNTNAP2 GDPD5 PHLDB2 CAMK2N1 TMEM229B HLA-DRB1 CXCL14 DAB2 MYLIP COL14A1 TMEM163 ST8SIA3 PTBP3 PRRX1 CDH3 ENTREP1 ZNF717 PCDHGA10 WNT7A PRDM1 NKX6-2 CHL1 ANK1 MFAP5 DTHD1 BMF TRIM71 KLF4 ACCS RNF38 LGI2 CRLF1 RCN3 AXIN2 RTN2 CYP1B1 TMEM169 CFAP251 ARAP2 WDR72 CARD6 IL6R NIBAN1 CMYA5 STK17B TBC1D3L AP1S2 PGGHG PTGES AJAP1 KCNA1 MELK PLS3 TENT5B OLFM3 FAM193B IGFBP3 ZNF33B CNTN1 LRAT SLC35F4 MFSD2A BEX5 PCBP3 POTEE TENM3 RHBDL3 SKAP2 LAMA2 TMPRSS2 EMILIN1 ARHGAP24 CNTN4 CP GALNT15 ERMN CCKAR FAIM GBX2 POSTN KCNJ9 PPM1K DPYD CHI3L1 DCN PCSK1 SLC18A1 WFIKKN2 FSIP2 SUSD1 NKD1 TBX18 RPS26 PLAUR STC2 SLIT1 HNF4G ME3 SYNGR3 DYNC1I1 TBX1 RNF135 ADAMTS5 ASB9 PLEKHA6 CTSZ SLC6A6 SERPINI2 FGF8 EDN1 SAMD9L ST8SIA4 RNF43 TSHZ2 PBX3 IRAG1 ADRB2 TEK CSPG4 ABCC4 CXCL12 FRAS1 BGN BRINP2 DISP2 TTR WNT2B HLA-DRB5

Column: GLIA-70-650-s002.xlsx-21-Unnamed_4
Caption: **Supplementary Data**  Appendix S2: Supporting information  Click here for additional data file
Genes (6): CDH8 GRIK2 PDE1A KCNJ6 TLR4 MITF

Column: GLIA-70-650-s002.xlsx-23-Unnamed_4
Caption: **Supplementary Data**  Appendix S2: Supporting information  Click here for additional data file
Genes (5): TFAP2C RSPO3 SEMA3D CPLX2 CYGB

Column: GLIA-70-650-s002.xlsx-26-Unnamed_4
Caption: **Supplementary Data**  Appendix S2: Supporting information  Click here for additional data file
Genes (7): EPHA5 GABRA5 PLD1 CPLX2 RORB MYB GPR88

Column: GLIA-70-650-s002.xlsx-31-Unnamed_3
Caption: **Supplementary Data**  Appendix S2: Supporting information  Click here for additional data file
Genes (779): SSTR1 KDM2B NUFIP2 CASC3 PABPN1 PRRT2 TRIM8 CTRC TRPS1 GNAO1 TASP1 CACNB4 ATXN7L3 MED1 THRA HDAC5 EPC1 KIF5B ATP2B1 XRN1 ARIH1 ITGAM UBR4 FBXO44 GAPVD1 ADGRB2 CYFIP2 DLG2 EIF4G2 ZNF462 SOX2 BRD1 NRXN2 HOMER1 ARID2 BRSK1 RAD21 PCBP2 MT1HL1 SKI HUNK CTDNEP1 PITPNC1 CELF4 ZNF384 MRE11 ANO8 INO80 RNF167 MCF2L SHF CEPT1 AP2B1 NOL4L SELENON BICD1 GNAS PRRC2A KRT18 CLSTN1 FBXW7 SNX14 TPD52L2 TMEM63B GRIA2 SENP2 HLF SRSF5 RARB CYP2C19 PIAS2 SEC63 VAMP1 CADM4 NAGK NOVA2 ATP2A2 PRRG3 TNPO1 ATP6V1A VAMP4 ATP6V0E2 PAX7 MGAT5B ZNF827 CCDC12 PPARGC1A ABCE1 SMAD7 EXOC3L4 MYO9A PEX2 RAB3GAP1 CXXC5 TMEM178B R3HDM2 SARS1 TANC2 ANK2 CNOT2 GPM6B RC3H2 EMC7 SF3B1 TINCR USP9Y ELOA TRPV6 TNFAIP1 ZNF493 SIDT1 ATAD2B INTS14 KDM5A CADPS2 OTUB2 CRIM1 DCTN5 GIT1 SYT7 ARHGAP5 SHANK3 ZNF444 VAPA HK1 NOVA1 CEBPZOS DDX5 NUTF2 CSDE1 TOP1 RAB6C SEC22A NSMF PPP3CA CUL3 ZFR TRAPPC8 THAP11 HIPK1 PDE12 MTCH2 USP34 DNM3 VEGFA CAMK2G DNAJC11 GPR85 ATF2 KANSL3 NDUFS1 MRTFB PURA ZNF106 AHNAK DYNC1LI2 GRID1 ABI2 MAT2A RBFOX2 TENM1 ANKH MUSK HNRNPA2B1 WSB1 TAOK1 COPS2 PTGES3 ANP32D MCM6 PSD RIMS1 POLB GPM6A PSMB2 GLCCI1 GGCX EGR3 KCNA2 PHF14 CPEB4 GGNBP2 HSPA4 GABRA3 MOSMO PAM WDPCP APRT SF3B2 CARM1 ITPR1 EMC1 PFKM SEC11A CLSTN3 RHOA PARP6 CYP4Z1 MTCH1 CCDC88C ABCA8 ABI1 SND1 EPM2A DYNC1I2 GDAP1L1 CACNB3 ARID4B SOX6 CHD6 ITSN2 GRAMD1B PPP3CB UBE2J2 INTS3 CDH9 ARHGAP32 CALM1 FOXJ2 TSPAN5 WASL EIF5AL1 ANKRD11 PRKACG ARPC2 TMEM158 EPB41L1 UBE4A EFTUD2 SOCS7 MSL1 AK5 SPAG9 PLXDC2 JAG2 METTL3 DYNLL2 NNAT SLC35F5 ZMAT2 RDX SGSH ELAVL2 PDGFA VAMP2 GLYR1 RNF130 PARP15 C1QL3 DNASE1L2 PAPOLB DNAJC10 PTPRF PDE10A YWHAZ BZW1 PLXNA4 MKRN1 MAZ SATB2 SPIN1 DMD CAMKV EMX2 CRMP1 CLIP3 REEP5 CPLX2 PSME4 ABHD12 PPP4R2 CELF1 STK32B SSBP3 DAB1 MBNL3 HNRNPR KPNA3 NOG EWSR1 PICALM KLHDC8A MYH2 BCAT1 CBL GIGYF2 HSPA8 SHANK1 USP24 JAKMIP3 PUM2 RAB1A CNOT4 NFIX CSTF3 KAZN MORF4L2 CAMK2A UBE3A EP400 TBL1X ASH1L RUNX1T1 SYP ZEB2 SLC44A1 WAPL KLHL29 SPRED3 MAP2 UBB KCNJ6 MMP16 NALF1 LUC7L3 SCN8A DLGAP1 SEPTIN3 ARFGEF1 NF1 RPRD1B SMARCC2 GRIA1 LAMP5 CELF3 MYCBP2 CACNA1C CMAS NCOA6 TNPO2 DDX3X TET3 KIAA1549L ADCY1 DCHS1 CAMSAP2 RTN4 OGT STX1A KCNN2 AFG2B HPS4 SNRNP70 CALM2 DMXL1 CPE HERC1 RFX3 DLG4 TMED6 SRGAP3 FAM120A ST3GAL1 ABCB5 NPTN GPHN SPOP RECK ACSL3 AMBRA1 SMARCC1 NBEA ADGRB1 SERINC1 NDST1 TUBA1B CRTAC1 POMGNT1 BLTP1 SMG7 KANSL1 ZNF648 SF1 PAFAH1B1 AGFG1 YPEL5 ZNF256 NMNAT2 CDK4 NFIB UBC TRPC6 PABPC1 CDC42 MAGOHB AP3M2 CNOT7 DCTN4 CUL9 CELF2 DCLK1 SOX5 SRSF1 TMEM259 IQSEC2 ZBTB18 MRPL50 LTBP2 RPEL1 CYFIP1 SPRY3 TMPRSS9 SMAD3 SYT1 QKI SFPQ TAFA5 AKT3 KIF5C NCOR1 PSMD14 UNC79 SPATA31G1 AZIN2 SP100 MCTP1 OMG AMFR SH3GL2 FKBP1C AKAP17A OPCML ADCY5 SPTBN1 PABPC3 NLGN2 ANKRD17 BICD2 PUM1 ELAVL4 CSPG5 ARPC4 ZDHHC5 OLA1 SETD3 KCTD2 LACRT MEST RRAGB ROBO1 MSL2 PHACTR1 PDE2A CIT EIF4A2 CBX7 NSD3 ATN1 STAM HEATR5B MN1 RLIM CAMTA1 MAGEH1 EFHD2 UBE2Q1 FAH KMT2D GPCPD1 EIF5 ZC3H7B LRRFIP1 FBXO8 PTEN KCMF1 C2CD2L RELL2 XPO6 PLA2G15 CACNA1E IVD ZNF473 COPB2 EHBP1 RASAL2 RBFOX1 COPS3 FAM219B PAXBP1 GALNT13 ARX GAP43 CLPTM1 SRRM1 ZFAND5 DLGAP3 GALNT9 AKT1 PLP1 SLC26A6 CDK16 SEZ6L2 G3BP2 ENPP5 NCKAP1 GLG1 NTM IRF2BPL BCL11A SYN2 KIAA0930 FHL1 SOS1 UBR5 PTPRS GRK2 CORIN TNRC18 MXD4 ATP7B DDX39B POTEF HNRNPLL TRIM37 ADAM11 VPS51 BPTF GMCL2 SYN1 MEX3A BBX DNAH8 SNAP25 RASGRF2 GAPDH PLCB4 ROCK2 PRRG4 DENND5B NDRG4 STRBP CCL18 MEIS2 TNPO3 EPC2 PBX1 ARHGAP21 PITPNM3 RC3H1 FBXO11 WDR26 NLGN3 ATP5F1B RAB11FIP3 ZYG11B CPNE4 AAMP TMEM106B SPTAN1 SET TAF1L XPR1 NDFIP1 FOXO3B POLR2F ZFAND3 MLLT6 RPL30 KIF1B MBTPS1 AMPH NTRK2 SP3 RACK1 RAB11FIP4 PURB STARD10 ADGRL1 KCNIP2 ARSD WRN LMO4 TMSB4X JPH4 MIER3 SLCO3A1 NLGN4X ZFP36L1 RETREG1 ARMC8 CA10 LARP6 ANK3 EMC6 DYRK1A RALYL KPNA1 TRAK2 CCDC63 MEGF9 KCNQ2 VARS1 AHDC1 PCDH10 SLC30A4 ATXN2 SCAP SYNE1 CHD9 N4BP2L2 EIF5A STMN1 ANXA6 DOCK3 NFIA UBE2M DNAAF8 SLITRK3 KCNH7 HECTD1 ITPKB ARID1A SIK2 TRIP12 ADGRB3 SLC9A7 ZNF544 CMIP NRXN1 NR2F1 RBBP5 RIMS4 CNOT1 BAALC GNAI1 SLC44A2 ZFC3H1 IGIP EOLA2 CCNT1 GLS SETBP1 TECPR1 FAM234A RBMXL1 BCLAF1P2 NOC2L KDM5C HERPUD1 GRIN1 SNRK ADGB NDUFS2 IGSF9B DMTN DNAJC1 MAP1B AGAP2 ZMYND11 GRIA3 RNF10 CAB39 MIDEAS STK32A GATAD2B PLCG1 TRPC4AP COPS6 RBMS1 AP4B1 BMPR2 EMP2 POU6F2 CHD5 ELMO1 KCNH2 SLC38A9 YWHAE MYH9 SLC8A1 UBXN7 COL6A3 KIAA0319 METAP1 DCUN1D5 MYRIP SMC6 MINK1 FLNB HCFC1 MYO5A SLC31A1 NXPE3 TCF4 IQCJ-SCHIP1 HNRNPH1 CNKSR2 IPO7 RNF187 THOC1 CCP110 PAPOLA ATP2B2 POU6F1 DDX17 PSMD11 RBFOX3 MARCHF6 SLAIN2 DPYSL2 FXR1 NEO1 NPLOC4 EFCAB7 PSME3 CDC14C SYNGAP1 ARRB1 LBR RNF24 SEPTIN6 ZMYM3 KIF5A LRP1 PCM1 AHCYL1 ZMYND8 ZSWIM6 SON CLDND1 MAGI2 USP7 SRPK2 AZIN1 AMMECR1L IDE RAB6B CSNK1A1L CLTC PDS5A PHF3 LINGO1 ENHO NCOA1 MEF2C E2F3 GLUD2 CSNK1A1 CHMP1B ACIN1 STEAP1B QTMAN DIP2B DENND5A TBR1 SRCIN1 USP9X CYRIA BASP1 NR3C2 ADD1 MEF2D PAK1 TCF12 HMCN1 COL1A1 RALGPS1 DGKD SPINK1 HECW1 PPP4R3A FGF13 MBNL1 SLMAP RNF11 CCNC MGAM GABRB2 DYNC1H1 MDH1 EPB41L3 NRN1 EMC4 RASL10B TOP2B NR3C1 DAAM1 OR10A2 GRK6

Column: GLIA-70-650-s001.docx-6-Primary_antibody
Caption: protocol (Krencik & Zhang, 2011; Oksanen et al., 2017) with slight modifications described in **Supplementary Methods**  Appendix S1: Supporting information  Click here for additional data file
Genes (9): MAP2 AQP4 TBR1 GFAP SOX2 ALDH1L1 VIM TUBB3 SLC17A7
